Paper: PMC4779574
Gene lists read by software from the paper's tables and supplementary files (Rummagene). Names were converted to human gene symbols, whatever the organism studied; row order is not kept.

Column: 13011_2016_Article_56.nxml--Subject
Caption: body hair growth, menstrual disturbance and mood changes i.e., irritation, aggression and depression (Table **3**)  Adverse effects, reported and observed, in women using AAS or clenbuterolK1K2K3K4K5K6K7K8
Genes (5): KRT5, KRT7, KRT3, KRT4, KRT1
